Gene lists read by software from the paper's tables and supplementary files (Rummagene). Names were converted to human gene symbols, whatever the organism studied; row order is not kept.

Genes (14): ARHGAP32, CPNE8, DUSP15, FMN2, MEF2B, MUC3A, MYLK, OR2A14, PBDC1, PMM1, RELCH, SLC35D2, TKFC, ZIC2
Column: 1479-5876-11-234.pdf-2-GENE

Paper: PMC3851457
